Paper: PMC10832138
Gene lists read by software from the paper's tables and supplementary files (Rummagene). Names were converted to human gene symbols, whatever the organism studied; row order is not kept.

Column: 12967_2024_4926_MOESM2_ESM.xlsx-Table_S1-Unnamed_1
Genes (419): SPC25 SKA1 H4C5 ARAP1 NCKIPSD ARHGAP19 KDM4C RHOT1 CALM1 ARHGAP36 WASF1 H2BC12 H2BC21 ARHGEF12 ARHGAP31 H2BC4 ITGB1 SEC13 ARHGEF39 ARPC1A ARPC1B CIT H3C8 ARHGAP45 NUP107 AURKB DSN1 RHOU AR KIF14 PKN2 PREX1 FMNL1 YWHAZ ARAP2 H2AJ H2AZ1 SCAI DIAPH2 PPP2R1A CYBA TIAM2 MYLK PPP2R1B CDH1 SRGAP3 WIPF1 CFTR H3C13 CDCA8 INCENP H2AC7 PPP2R5B H3C3 KDM1A PPP2CA NOX1 NCK1 NUP37 NCKAP1 ARHGEF18 OBSCN ROCK1 H4C12 RASGRF2 CENPL CTNNB1 BUB3 ARHGAP40 NCF1 H4C6 ARHGAP28 MCF2L ARHGAP8 PPP1R12A ARHGAP33 RHOF NUDC FLNA ARHGAP18 NOXA1 H2AB1 LIMK1 KNL1 RHOV VAV3 IQGAP3 NET1 NCF4 H2AC6 FMNL3 H2AC18 PPP2CB RHOA ITGB3BP FGD3 KLC3 PFN1 PKN3 PPP2R5D CENPS ECT2 ABL1 CENPC H3C12 PTK2 ACTG1 SRC ARHGAP30 YWHAH NUP133 H2AC19 H3C7 ABI2 ACTR3 CTTN RACGAP1 ARHGEF38 PAK2 H2AC8 ARHGAP20 SGO2 H2BC10 KIF18A SYDE1 PAFAH1B1 CENPE TRIO ARHGEF10L KIF2B PPP1R12B ARHGAP11A INPP5B ARHGEF26 CENPM H2BC3 WASF3 BTK NCKAP1L MYH14 IQGAP1 CLASP1 KALRN ARHGEF37 ARPC4 MAPK1 H2AC14 H3C6 SEH1L ERCC6L NOX3 DEPDC1B CHN2 CLIP1 ABI1 NGEF KLC1 CENPO PLEKHG2 MAD2L1 KLC4 CENPF H2BC13 YWHAB ARHGAP4 PIK3R2 FMNL2 RANGAP1 ABR PPP2R5C KLK2 FAM13B PLEKHG5 MYO9B DLC1 ARHGAP5 CYFIP2 H2BC9 MYH9 CENPU MCF2 PFN2 GOPC LIMK2 MYL6 RANBP2 NUP98 NDEL1 FGD1 ARHGAP23 ITSN1 MIS12 TAGAP ARHGEF4 RALBP1 ZWILCH H2BC7 NUP160 H2BC17 KTN1 ARHGAP39 DEPDC7 PKN1 CALM2 GDI1 ARHGAP26 PIK3C3 RAC3 H3-3A CDKN1B BCR SOS2 SOS1 FGD2 ARPC2 B9D2 ARHGAP9 H2BC26 KLC2 RHOG KNTC1 ARHGEF33 ARHGAP44 SRGAP1 PPP1CC H2BC6 MYH10 CDC42 RHOC CENPN RHOJ NOXO1 STARD13 RAC2 H4C4 PPP1CB ARHGDIA ARHGEF1 CDC20 LIN7B CENPP H2AC20 RPS27 GRB2 DAAM1 WIPF3 YWHAE CYFIP1 NCOA2 H4C8 ARAP3 CENPQ RHOT2 KIF2C MYO9A CDC25C H2AZ2 BUB1B PDPK1 ACTR2 PAK3 A2M MRTFA WIPF2 ARHGEF2 STARD8 FGD4 EVL PRC1 MEN1 ARHGAP15 H3C14 SGO1 VAV1 GDI2 CENPA H3C4 ARHGEF10 H2BC1 KIF5A SYDE2 ARHGEF40 DVL1 ARHGEF35 FAM13A CALM3 KIF5B MYH11 RAC1 BIRC5 H2BC15 WASF2 H3-3B ARHGAP42 H3C10 ARHGDIB H2AC4 TAOK1 SKA2 MAPRE1 H4C3 H2AX ARHGDIG ARHGEF15 NDE1 OCRL CENPK RTKN PMF1 ARHGAP25 DVL3 ARHGEF11 MYL9 GNA13 TAX1BP3 ARHGEF3 ARHGAP24 H2BC8 RHOBTB1 H4C11 RHOB RHOH CKAP5 WAS H4C1 ARHGAP22 DLG4 ARHGAP27 H4C14 H4C9 LOC102724334 ARHGAP1 NUP85 MYL12B BUB1 RHPN1 NCF2 CLASP2 CENPH ACTB PIK3R4 SPDL1 AHCTF1 NUP43 H3C11 ARHGEF5 CTNNA1 TRIP10 DVL2 ARHGEF16 WASL H2BC5 H4C2 ARHGAP29 MAD1L1 TIAM1 ARHGAP12 OPHN1 YWHAQ ARPC3 ZW10 ARHGAP17 ARHGEF17 CENPI H3C1 RHOD SPC24 ZWINT SRF ARHGAP10 H3C2 H4C15 ARHGEF9 NF2 ROCK2 KLK3 RHOBTB2 BRK1 PPP2R5E NSL1 DIAPH1 NUF2 DIAPH3 RHOQ H3C15 ARHGAP35 CHN1 YWHAG H2BC14 SRGAP2 ARHGAP32 RCC2 BAIAP2 ARHGEF6 ROPN1 KIF2A ARHGEF19 PPP1R14A ARHGAP11B GMIP ARHGAP6 ARHGAP21 H2BC11 NDC80 H4C13 PAK1 RHPN2 IQGAP2 ARHGEF7 AKAP13 CENPT VAV2 SFN MAPK3 PLK1 ARPC5 CYBB PPP2R5A XPO1

Column: 12967_2024_4926_MOESM2_ESM.xlsx-Table_S2-Table_S2_67_identified_Rho_GTPase-sinaling_related_differentially_expressed_genes_between_HCC_and_normal_samples_in_TCGA_cohort
Genes (67): SKA1 SGO2 BIRC5 KIF14 ARHGEF39 DEPDC7 CENPU SFN SGO1 CENPF KIF18A MAD2L1 KIF2C AURKB FGD4 DEPDC1B ARHGDIG DIAPH3 SPDL1 CENPE SYDE2 CYBB SPC24 CDC20 KIF5A KLK2 AR ERCC6L RHOB BUB1B TAGAP ARHGEF4 CENPK CENPH NDEL1 ZWINT DLC1 ARHGEF26 ARHGAP15 DSN1 FAM13A RACGAP1 ARHGAP20 RHPN1 CDC25C CDCA8 PLK1 ARHGAP42 SPC25 CENPM FGD2 ARHGAP10 PKN3 CENPI KNTC1 PRC1 TIAM1 NCF1 ARAP2 NDC80 IQGAP3 BUB1 ECT2 CENPA NUF2 CENPL ARHGAP11A

Column: 12967_2024_4926_MOESM2_ESM.xlsx-Table_S3-Table_S3_180_identified_Rho_GTPase-signaling_related_prognostic_genes_in_TCGA_cohort
Genes (179): ZWINT XPO1 CENPQ DSN1 CLASP1 MEN1 CIT DVL3 MAD2L1 RHOT2 KIF14 NUP37 CKAP5 ARPC4 MAPRE1 PFN2 PTK2 WIPF2 CDC42 BRK1 CDCA8 SGO2 ITGB3BP RASGRF2 PPP2CB CYBB CALM2 ACTR2 PPP2R1B DVL2 SRC CENPU PPP1CB ERCC6L SKA2 GMIP ARHGAP33 ARHGAP11A AURKB NF2 GNA13 ARHGAP39 SEC13 ACTG1 SKA1 SFN SPDL1 YWHAH FAM13B ECT2 PPP2R5B BIRC5 SPC25 FGD1 ITGB1 KIF2C PPP2R5E FMNL3 ARHGAP12 KTN1 YWHAQ ARHGEF2 ARHGAP18 NDE1 CENPN KNTC1 BUB3 KLC2 ARHGAP1 CENPE DEPDC1B NUF2 ARHGEF35 CENPF RHOC WIPF3 NSL1 TRIP10 ABL1 CDC25C PRC1 MRTFA NCF2 BAIAP2 PFN1 ACTR3 SEH1L RHOG ARHGEF5 SYDE2 CTNNA1 ARHGAP22 ARPC5 PLEKHG2 YWHAG YWHAZ PPP2CA BUB1B NET1 SGO1 NUP43 PPP1CC ABI1 CENPI ARPC2 CENPO NUP160 BUB1 SRGAP2 RAC1 WASF1 ARAP1 GDI1 FLNA SOS1 ARHGAP21 OPHN1 ACTB PAK2 CENPK NUP107 TRIO CDC20 ARHGAP4 YWHAB RHOT1 DEPDC7 MAPK1 CENPL ZW10 ARHGEF26 STARD8 NUDC CTNNB1 WASF2 CENPH NUP98 ROPN1 ARHGEF7 LIMK1 NCK1 ARHGAP5 LIN7B CENPM NCKAP1 KIF18A RHOU TAOK1 CENPA PLK1 RHOF ARPC3 NUP85 DLG4 GDI2 NDC80 MAPK3 IQGAP3 ABI2 RANGAP1 RCC2 INCENP GRB2 ARHGAP29 RHOA RACGAP1 KIF5B CENPP KDM1A ARPC1A RTKN ARHGDIA CALM1 PPP1R12A ARHGEF39 PKN2 ARHGAP17 ARHGEF37 KIF2A
